Paper: PMC6896289
Gene lists read by software from the paper's tables and supplementary files (Rummagene). Names were converted to human gene symbols, whatever the organism studied; row order is not kept.

Column: 13046_2019_1448_MOESM1_ESM.docx-2-Gene_symbol
Caption: Green Premix Ex Taq II (Takara) and the primer pairs listed in Additional file **1**  Additional file 1: Sequences of siRNA and primer used in this study. Table S1. Primer sequences for RT-PCR. Table S2. The sequences of siRNA. Table S3. Primer sequences for ChIP-qPCR
Genes (5): IFIT1 IFIT2 IRF7 ISG15 SOCS1
